Paper: PMC6023996
Gene lists read by software from the paper's tables and supplementary files (Rummagene). Names were converted to human gene symbols, whatever the organism studied; row order is not kept.

Column: fimmu-09-01423.nxml--PIDD
Caption: of mycobacterial infections could be retrieved from more than 350 published STAT1 GOF patients (**2**)  BCG and other mycobacterial complications in recently described PIDDSTAT1 GOFSTAT3 GOFPIK3CDPIK3R1NFKB1NFKB2 DN and GOFCBM complexCARD11 AR LOFCARD11 GOFCARD11 DN/LOFMALT1CTLA4LRBAGATA2CARMIL2PGM3
Genes (9): LRBA, GATA2, CARMIL2, MALT1, CTLA4, PIK3R1, PIK3CD, PGM3, NFKB1
